Gene lists read by software from the paper's tables and supplementary files (Rummagene). Names were converted to human gene symbols, whatever the organism studied; row order is not kept.

Genes (10): GAPDH CCL2 TNF IL1B CXCL1 IL10 VEGFA IL6 MMP3 CXCL2
Column: jci-134-165140-s272.xlsx-Fig_1J-Unnamed_1; jci-134-165140-s272.xlsx-Fig_13H-Unnamed_1; jci-134-165140-s272.xlsx-Fig_13K-Unnamed_1; jci-134-165140-s272.xlsx-Fig_S6G-Unnamed_1; jci-134-165140-s272.xlsx-Fig_S6J-Unnamed_1

Genes (525): TAF15 ARHGEF11 CD68 PRDM8 HSPB1 P4HA1 DLST NHSL1 LTF LRP5 RIOK3 KATNAL1 VCL ECM1 RPL23A PGK1 IQGAP1 LSP1 KIF15 CORO1C RPL13 MAST3 GOLGA3 HRG ATP10B EXOC5 RPS25 KIAA1614 MAP4 HEMGN PYGB RPS19 MYL9 RPS3 SMAD1 CMYA5 HSPA8 ITIH4 RPS8 ABCB4 ADARB1 SCYL2 RPL24 CCDC144A CALR PDIA5 C3 COL14A1 DDX5 RNH1 HRNR KCTD3 RPS2 RPS14 COL7A1 CAMTA1 LDHA KPRP NCCRP1 COL8A1 LGALS1 MAP3K13 SIRT5 HNRNPK AP2A1 CLPP KAT8 TNC TP53BP1 UBA1 AFP ARG1 KRT10 RAI14 PPP1R12A KHDRBS1 KRT78 GIGYF2 HNRNPD CRIP2 ATAD3B PRAME MYO1C CCDC50 ALB PTPRQ TUBA1A DRC2 ADPGK RPL18A GPR179 APOH PHF10 ELAVL4 RNF152 KRT74 VCAN TMEM200C HSF5 ACTN1 GSN PRKAR2A ADCY1 ZSWIM6 EMILIN1 SYCP3 COL6A2 SHKBP1 DENND2A DYNLL2 RPL17 BIRC2 SNX18 MRPS31 HNRNPH1 AZGP1 EWSR1 TRIM38 EEF1G VIM S100A8 XRCC6 C9orf153 RPS29 RPL35 EEF1A1 PTX3 RAN OLFML1 CLTC RPL22 RPL7A NYNRIN FHL1 HNRNPA1L2 FLG2 CDKL5 PTPRG BLTP3A SHANK1 MICAL3 MITF NRCAM ANXA5 RPLP0 THY1 KPLCE CAT SNX2 AGXT PI3 HUNK PRKCSH PURA PNLIPRP3 FAU IQUB IL1RAP ZG16B CALD1 FN1 EIF2S2 KCNH7 FLG IDH1 KRT13 PPP1R12C HSP90AB1 SEPTIN11 KRT6B ANXA1 KRT16 ELP3 AGAP2 CST3 PIP5K1B KIF23 PPIL2 CCT4 MAGED1 LIMA1 KRT17 KLHL20 CENPI PLEC OR2T29 ATP5PO LUZP1 PLCH1 RPS15A RPL29 CDAN1 CDT1 CAPRIN1 MYH10 IGLL5 TEC KIAA1755 EML3 TLN1 COL6A1 NEUROD4 CREM HMGB1 PERP CLIC4 MYO6 NACC1 ATPAF1 MVP RAC3 AIMP1 HBB HSP90AA1 TGM1 PRRC2C SERPINC1 IKBIP FAM120A PRSS1 VPREB1 XRCC5 PCDH11X VPS11 HSPA9 PARK7 HNRNPA3 RAP1B KLF4 HNRNPH3 KRT6A GART KPNA3 FTL HMCN2 LOX TGFBI RPS9 RPL9 VASH1 BRCA2 SERPINB3 ABI3BP AFG2A KDM5B H2BC21 GANAB POF1B TPM4 GOLGA6C SPTBN2 C2CD3 CALML5 CAV1 DSG1 RBM15 ABCA13 ITIH2 TUBB ALDOA KDM3B BORA COL21A1 CKAP4 RPS20 RPS4X DNMT1 CHAMP1 FRMPD4 S100A10 LAMP3 PRRX1 TXN CCT2 LIMCH1 COL1A1 SLC25A28 UGDH ARPC1B RPS13 DVL1 SERPINB12 SMAP2 HSP90B1 FUS MYO1D TPX2 MAGEF1 RNASE7 SPRR2D LRCH3 SEPTIN7 DIRAS2 SPTAN1 RPS10 YWHAQ OR14L1 MYCBP2 DBN1 ATG2B TTN AP4M1 PSMA1 PIGS GGCT KIF26B CCN2 DEK GC ACTA1 CD300LF PPIB CTSD GAPDH SAMD9L BAG6 B4GALT5 A2M AMN PPCS EIF5B NACA MARCKS FABP5 ABCB9 TPP1 MYO1B HNRNPL RPL12 AKAP11 NPR2 UNC80 GYS1 ZNF880 ZFR S100A6 IQSEC3 VPS16 LPIN3 RBL1 KRT9 PHGDH PKD2L2 SERBP1 SYT9 DPYSL2 PDIA3 TAP1 LRRC71 CFL1 EIF2S3 EN2 PKM DSTN OSBPL10 HSPA5 HSPA12A H2AC20 RPS6 ETFA CHD9 PREP OSBPL11 KRT5 TSPYL6 CRB2 TUBGCP5 LARP7 COL9A3 HFM1 TMEM161B P4HB HSPA12B SHC1 CHMP5 RDX ATP8B3 MUC16 ERLIN1 ISLR2 NME1 AHNAK ZYG11B HTRA1 RANBP2 DMBX1 PRPF31 TGM2 GAK S100A7 ACTN4 TIAM1 SUCO LMNA TMOD3 DDX17 MUC7 RPS18 ASPH TPI1 CCDC80 DDX1 PARP1 SRSF3 ARPC4 ATP5F1A LYZ SCGB2B2 FNTA ZNF446 NMBR CRYAB LRRC59 THBS1 JUP TRANK1 SPATA7 DST MYL6 COL5A1 BUB1 BDH1 TRIOBP BLTP1 HNRNPA0 MSS51 MTMR7 CIB3 DDRGK1 COL12A1 DSC1 GPBP1L1 PPIA CPA4 FRA10AC1 CSTA TRIM21 MPDZ S100A16 CDC37 SUCLG2 RCN2 SCGB1D2 RPS3A AIMP2 MYH9 SPTBN1 FMNL2 SBSN SPTBN4 FETUB NF1 KRT80 KCTD15 P4HA2 CHRM3 KATNA1 TBC1D10C MAP1B BLOC1S3 CASP14 MTDH SYNM PAICS FBH1 CASP10 UBA52 DDX3Y ARPC2 FLNA RAD51AP2 ERMN MTTP PABPC3 ACTB KRT14 PIP DCD TPM3 ZFYVE27 DNM1 SYPL1 S100A9 GARIN3 RHBDL1 ZNF813 MYH2 FOXA2 CAPZA1 SLC6A3 ACTR3 BPTF PRDX1 RBM15B COL6A3 TPM1 UBAP2L ENO1 DSP CAPZB LMO7 IRS1 RPL19 TGM3 KNDC1 KRT2 MYCT1 SERPINH1 C18orf63 FAM20B HNRNPM RPL37A ANXA2 AHSG IMMT FTMT KRT1 HNRNPA2B1 CANX AKAP12 RFTN1 MYO18A RAB5C CTSZ LGALS3
Column: jci-134-165140-s272.xlsx-Fig_7A-P2-IgG-IP-Gene_Symbol

Genes (1321): MYOF DUSP1 TPP1 C3 MGST2 RPS14 RPL35A CCN1 ARGLU1 SUCLG1 OS9 DST EIF2A CSTB CORO7 CALML5 CCNE2 RPL17 EMD DSG1 GSR PSMD11 CANX HK1 RPLP0 FAT1 AHSG CDC42 HNRNPH2 GDF10 RPL10 GANAB DNAH8 CNP COL6A6 ATP6V1D G3BP1 ECM1 RIPK1 C18orf63 ATP5PO TET3 ST8SIA1 AZGP1 RPS4X MDH1 FMR1 UBAC2 TNRC6A TUT7 FBN1 IGFBP3 ITIH2 PRDX2 NPEPPS COL5A2 NAV1 SGCB ARHGEF2 DDX5 NEBL COPE TOPORS PLS3 FGA GSK3B TUBB4B RPL38 KRT14 MACF1 EIF3A NEXN GULP1 NTSR1 ITIH1 CILP HNRNPM TIMP1 STOM TARS1 GFPT1 FHL2 CAPZA1 GPR179 HPSE2 VAPB HLA-C TUBG1 CRYZ ITM2C DSTN PCBP2 STARD9 TUBB6 COPB1 CLTC UNC13D RBPMS HGS RAB21 CCT2 MYO1G DDB1 TAGLN IKBIP HMGB1 RPL5 VDAC1 PPIC DHDH VCP PHF10 MAP1B MYO3B TRIM47 CPB2 VTA1 RPL15 ARPC1B CAPG EHD1 ZFYVE28 CYBRD1 SFPQ RAD23B IFT172 UGDH DCTN1 MBNL2 TSTD2 ARPC4 DPP7 HEXB GEMIN4 ANXA7 MATR3 RPL4 ATP5F1B TPM4 EIF2S3 AVIL AP2A1 GSTP1 RPS23 NPY PFN1 NF2 EIF4E SULF2 PHB2 HSPA6 PEBP1 ITPR3 DBNL PSMC4 ERCC6L2 ZC3HAV1 IFRD1 LRP5 BCLAF1 PIGS MSC CFL1 SNRPB HSP90AB1 DDX1 IGLL5 NT5E MON2 LAMB2 PSIP1 DCTN4 TTN HRNR PRPF31 SPTBN1 FXR2 EMILIN1 CSRP2 TRHDE DHX9 DCN CDKN2D FKBP8 RPL11 KTN1 HNRNPA0 APOA1 PRKAR2A CTSK MUC16 PSMD13 ATIC ILF3 FLOT1 SBDS HSPB8 AP2M1 SEC61B COL11A2 RPL6 EEF1B2 ALB SRSF3 C10orf67 LRRC47 DCC XRCC6 KHDRBS3 SFXN2 RPL34 COL6A2 CALR ACTR3 HTRA1 IRS1 GBE1 TRAM1 VPS29 ABCF1 VDAC2 AKR7A2 HSPA2 PRPF8 TRIP11 PPME1 PRR14L BRD9 HIRA ATR SLC25A6 LOX APPL2 ROCK1 PTBP1 RPL23A SHISA2 RPL37A CDKL5 AP2S1 RPS10 GAPDH ZNF568 ARG1 PRPF19 PDLIM7 RPL3 RPS13 DPYSL2 PRDX6 SQSTM1 CRYBG3 SRSF5 COPG1 CHMP1B ERLIN2 ITPRID2 KLC1 GAA XPOT CPZ PLEKHH2 TGM1 KPNA6 PKP4 HNRNPUL1 BTBD10 RPS15 GDF15 TWF2 DCD PSAP CYP21A2 CCT8 PHGDH EHD3 POLR2B TBC1D4 DHX29 TALDO1 CDK6 POLR2A LYPLAL1 LASP1 RPL7A CLIP4 PYGL TMEM91 TLK1 NCEH1 PABPC3 POTEJ NPLOC4 NAGLU FARSB HSPA8 SEC24A MDH2 EPRS1 TJP2 LACTB SLC25A11 KIAA1210 TSR1 EIF2S1 RPS3 RAB18 CAT RCN3 GNAI2 HP1BP3 GRIN2C ATP6V0D1 SPATS2 RHOT2 DENND5B TPI1 TRAF1 FAM50A RPS6 KIAA1217 VEPH1 PRKCSH CMAS ITGAV ERMP1 SYT6 EPS8L2 TOM1 CD63 CAP1 SMARCAD1 CSRP1 EIF6 DDX3X PICALM PCYOX1 TUBB ALDH3A2 YWHAE KRT2 UPF1 DNAJC11 MOV10 CAMSAP2 LARP4B MRGPRF PPFIBP1 USP54 PSMC2 RAB11FIP5 SERBP1 TKT HSPA9 SLC3A2 RPL22 MAT2A FLNB SETDB1 CLIC4 DDX27 ATP6V0A1 TLE6 POLR1G GOT2 LSM14A PSMD12 SLC25A41 PLOD2 PDLIM5 ACTA1 PSMD4 INF2 RPL7 ATP9A NIT2 PSMA1 TUBA4A KIF5A THRAP3 CDC42BPB ATPAF1 RBMS1 AP2B1 RPS7 ZCCHC24 PDE4D RPL32 P4HB DLST TMX3 NPTN LMO7 DCTN2 PBX4 PPP1CA EFTUD2 GCH1 FBLN1 STAU1 PIP5K1A ATP6V1A VAT1 PLXNA4 PLEK MAT2B IDH2 STXBP3 PPP1R12A SNRPD2 WRNIP1 SGK2 PLCG2 P4HA2 RPN1 RPS24 SECISBP2 RPL27A CNOT12 GOLGA2 TMA16 CCT6A AEBP1 KCNA4 PSMD2 SEPTIN11 UBA1 ENGASE HSPA13 GJA1 TUBGCP6 PRPS1 HADHA PLCH1 COL2A1 ITPR2 VCAN TAF15 P4HA1 CCT4 DDX6 LDHA METAP2 EVL CDC37 ATP5F1C ATP6V1B2 FBL VKORC1 YBX1 HSPD1 ARHGEF17 KRT7 F5 PURB PRSS23 FAM120C EIF4G3 ABCD3 SRSF1 COL3A1 HSPH1 MED30 ACO1 HSP90AA1 TUBGCP5 COL18A1 EFHD2 CDSN EEF1D CCN2 SPRYD3 GPC6 PGM1 PGRMC2 CCT3 HNRNPK TIMP3 DPM1 MYCBP2 CHI3L1 SRSF8 F2 FLNC PDLIM2 GTF2I HSP90B1 SMARCAL1 HEBP1 RPL13 HNRNPL DSP HNRNPA3 SBSN RPS29 PDCD6 ESPN IKBKE EPS8 ELP3 BLVRA EIF4G1 COL5A1 GC COPA TJP1 LGALS8 NME1 SEC13 PLIN3 RPL24 G3BP2 ADD3 HNRNPH1 RPL9 MBOAT7 TAGLN2 HAGH NIBAN1 NUFIP2 IARS1 RPL36AL MAGED1 PSME1 SF3B1 PGK1 SEC31A SETD1A ATL3 COPB2 PRRC2B FRYL YARS1 CDKN1A LARP7 RAB1A RBM4 SEC23A KRT6B LRRC59 PSMD1 PDIA3 SLC25A1 FRMD6 PRDX4 ATP5PB UGGT2 PABPC1 ARF3 FRMPD4 PPA1 EIF3B EPS15 FAU PSMC5 AKAP12 NDC80 CD59 ADAMTSL1 LENG9 HNRNPA2B1 PLCD3 GSE1 KRAS KRT6A MYO5A PFN2 GOLGA4 LARP1 NUCLEOLIN FNDC3B MYO1E HAPLN1 GDI2 DDX17 ITGA11 VPS11 H2AC20 PARVA RPS20 ABCB9 RPS11 SEC24B CKM MYLK PABPC4 ANXA11 EEF1A1 TCP1 PRRC2C RPL30 DNAJB1 CYB5R3 CTTN KLHL1 FUBP3 RBCK1 MYH10 PIP4K2A PRKAR1A ZFPM1 PSMA6 ERN2 ATP2A3 AARS1 PPP4C OBSCN TPM3 ACBD5 APOBEC3F RPS2 MAP2 H6PD FAM120A TSLIG3A IMMT VPS26A FLOT2 NOMO2 RPL28 RPL18A CAPNS1 COL1A1 RBM39 S100A7 ILF2 DSC1 RPL29 SND1 DBN1 DLX1 SPECC1L OTOL1 IFI16 NCAPH FARP1 ARHGEF40 SNX9 RALGAPB ACTN1 CSDE1 SERPINB2 CNN2 BICC1 IGF2R ASS1 RSU1 TWF1 RAB34 PUF60 ROCK2 CHD3 SRRM2 LRP1 SNRNP200 CTSD DNAAF11 FLII EFHD1 ACTG1 KLHL21 PSMB1 GPBP1L1 IQGAP1 ZNF618 MDN1 HSPA4 GNAS CYFIP1 PPP1CB ARMH3 MXD1 TOP1 CAMK2D RC3H1 NECAP1 PRDX3 MAPK3 UBTF FLNA PSMA3 RPL8 TRIM25 PGAM5 PSMD8 COL1A2 TPM1 CLINT1 PIP DLG1 ALDOC ATP2B2 RPL27 H1-3 PSMC6 COMP TM9SF3 TBL2 GEM RAB7A FTH1 PRSS1 TOP3B ARHGEF16 CFL2 NLRP5 PRKRA KRT16 GSTM2 NCKAP1 RTN4 RICTOR CABP2 RPS27A CD2BP2 TGFBI ARF4 ANKRD60 HADHB MIB1 MYO6 ARPC3 MRC2 PKM YWHAG TMOD2 ABCE1 MYL6 AP2A2 EEF2 EMP3 S100A8 ANXA6 CLU ACTN4 SAA4 COL6A3 THBS1 UPF2 PDCD6IP RPSA NQO1 NDUFB5 CUL1 TMPO MAPKAP1 ZNF555 DNM2 PPIA MOGS TSKU SHFL RAN ETF1 DDX49 LPP GSTM3 RBMX TNS1 A2M CAPRIN1 MYH14 CCDC80 MCM7 PA2G4 RPS8 TRIL KRT10 IL36B ARL6IP5 EIF2AK2 MRPS2 CCT7 ZNF219 MORF4L2 ANXA2 MAPRE1 VPS35 RPS25 TRA2A PRRC2A XRN1 HSPA5 DYNC1H1 FKBP10 TNRC6B AHNAK2 H2BC21 NOL8 DNAJB6 VPS45 HSF5 DOCK7 PDIA6 RABL6 THY1 BAG2 ALDH16A1 TCIRG1 UBR4 EIF4A1 LIMA1 FLG FKBP11 RAB14 RARS1 SPTAN1 FXR1 ACSL3 RUVBL2 DHX15 PCBP1 BGN FAM20B UACA CORO1C VWA1 RPL21 KRT1 LUZP1 NHS VTN STAT1 ITIH3 TXNDC5 HEMGN NANS SCARB2 STAT6 RAPH1 DSE KRTCAP2 EWSR1 TMC8 PSMD7 CALD1 RHOG AMOTL2 HSD17B12 SEPTIN9 IGF2BP2 PEPD PGAP3 ARPC2 SLC39A14 LSM14B RPS16 EIF4B CIRBP HNRNPUL2 NONO DNAJC13 RPN2 TRIP4 MAP4 DNMT1 WDR1 ANKRD12 HNRNPR PDIA5 FARSA SAR1A FAM168A ANXA5 DDOST GSN BNIP3 KANK2 LIMS1 IDUA ADH5 MIF AP3M1 APC TRANK1 GNE SLC25A28 TMOD3 HMOX1 MGP RPLP2 ZFP36L1 CRTAP YWHAZ DYNLL2 TPM2 PSMB2 PLEC TNFAIP3 WARS1 VCL SSB HBD EIF4G2 FBXO2 ABI3BP DARS1 CACNB1 NNMT HNRNPAB SRP14 MTMR7 PLIN5 AP3B1 RTN3 PPP1R3C TOLLIP DIRAS2 ZNF687 CRYAB MYL9 STS CPNE1 USP5 UQCRC2 CAPZB ESR2 GNB2 TBK1 RBFOX2 FAM120B CROCC FASN CAPZA2 HK2 PSMB5 STRAP RAB5C HSPB1 SERPINC1 CERS2 PRDX5 RPS18 LRRFIP2 HDLBP SIVA1 MAP1A PAPSS2 TXN CUL3 CYC1 AZI2 SYNPO MYLIP MYH9 PLBD2 U2AF2 UBE2N RPL35 UBAP2L GDF6 CDAN1 ATXN2L CUL7 CENPI COL8A1 ADAMTS12 STT3A AKR1C2 TUBGCP4 TSLIG3B BLMH RRH TRAK1 UTRN MYO18A CORO1B ATP5F1A TUBA1A CDC27 DRC2 B4GALT5 AMPD2 SEC23IP LDHB DMD UBR3 COL14A1 ATP6V0A2 MFGE8 ATXN2 RAC3 ACAA2 PTPRG M6PR ENO1 DDX23 ERP44 EMC1 SPATS2L CHD2 ADSL SYNCRIP RPL31 CDC16 MTDH RPS5 CRLF1 LGALS3 GORASP2 DVL1 DDR2 SCIN LARS1 NME7 TMEM43 KHDRBS1 MPRIP CHID1 RBMS2 NAPB SERPINH1 TARDBP ANXA1 FN1 TXNRD1 MTFMT SNRPD3 SYNJ1 CDK5RAP2 ARCN1 ACADVL RAP1B SVIL LMNA KPNB1 DISC1 ACTB RPS3A MARCHF7 TNPO1 IBTK EBF2 ATP6V1C1 UPF3B PLD3 SS18 PLOD1 CNN3 CRABP1 PYGB PSMA4 RPS15A CDT1 CD109 PARP4 KRT5 AHNAK GPI MACROD2 CD44 COL6A1 ALDOA PACS1 ARHGAP39 HSPG2 RNASEH2C SLC25A5 SPRR1B GOLGA3 PABPN1L RRAS HNRNPD RPS9 SRRM1 TDRD3 MYO1C HNRNPA1 HNRNPF PDHA1 TECR CTSZ RBM15 SEC24C COL12A1 MFF ERH RBMS3 ZNF496 KCTD5 TANK S100A10 RNH1 FLG2 NLRC5 EEF1G NACC1 PIK3C2A PURA IDH1 PPP2R1A ARSA IGSF10 GLCCI1 GADD45A ERBB4 TUBB2A NPM1 RANBP2 ASPH CPT1A ACTR2 CSPG4 USO1 GLS RPL12 ARHGDIA HNRNPU PGD TCHHL1 PSAT1 GSTO1 SERPINE2 RAB35 SECISBP2L RCN1 RPL18 SNX18 ARPC5 USP10 ANKFY1 SLC25A3 TRA2B CLTB APOBEC3C PSMA8 KRT9 SNRPD1 RECQL RNMT TRIM21 CLIC1 BZW2 CNOT1 WASF2 NOP56 ADAR SEC16A SPAG9 RPS12 ATP1A1 PCDH11X ARPC5L PCK1 RDX FYCO1 R3HDM2 CORO2B SRSF7 PLAA PTX3 MYO5B PFKL KDM3B EIF3CL PKHD1L1 EIF2S2 CRIP2 MARCKS DNAJB4 RPL19 SEC14L5 EPS15L1 USP7 SRP68 PSMC3 ARHGAP1 ZNF844 MSN CFAP418 CPNE3 JUP MTSS1 PRKACA CYP1B1 SORBS2 FHL1 TUBGCP3 AGGF1 COL11A1 ELAVL1 PKN1 ARPC1A NAP1L1 PPIB PIF1 RPL13A AKR1B1 TBCEL FHIP2B KRT17 SEC24D FKBP4 MYO1D VIM PSMC1 GALNT2 LGALS1 UGGT1 RPL14 TNC FUS CAPN2 ARF6 DAB2 ALYREF DDX3Y EIF2B4 TUBGCP2 DENND5A ABI1 SNTB2 PRPF6 PAWR ZNFX1 CTSB CAMKV EIF4A3 RBM46 NCBP1 KPNA1 CALU RAI14 AKAP11 XIRP2 NARS1 CKAP4 RPL36 PTGES3 ETV4 RBM20 SLC16A1 DNMT3A PSMD6 AP3D1 RALA RPL10A OTUD4 DHX36 FSCN1 LIMCH1 ALDH9A1 TMOD1 DHX30 RPL26L1 KPRP NAGK EZR TRIM56 RPS19 CAPN5 ZC3H7B FBXW11 PUM2 LRCH3 SCYL2 PARP1 PUM1 SEPTIN7 FTL LEMD3 CTNNB1 TMED10 CAND1 AFP HNRNPH3 CCDC40 PDIA4 SEC61A1 DDRGK1 G6PD XRCC5 COPS8 PAFAH1B1 EIF5B APOH LHX5 TSG101 UGP2 BCR SRRT TLN2 EDC4 CALCOCO2 EXOC3 YWHAQ CTNNA1 VDAC3 PRKDC LRTOMT TMED9 BAG3 ILK TRIO MKRN1 EHD2 TLN1 SLC39A7 SHROOM3 YWHAB GRHPR AHCY YWHAH MVP RPL23 PSMD3 MORC1 KCTD20 IMPDH2 TGM2 CAV1 XRN2 CD9 TFG MYO1B PRDX1 RHOC KRT74 SYNM RAB2A SHMT2
Column: jci-134-165140-s272.xlsx-Fig_7A-P2-antiATR-IP1-Gene_Symbol

Genes (1305): VPS52 AMOTL2 API5 P4HA1 TXN BRAT1 ZNF844 MAML3 IQGAP1 PRKAR2A RPS6 CMAS RAB5C PPP1R18 CHMP4B PRKRA RPS14 FSCN1 SIPA1L1 CCND1 FBXO45 NDUFAF7 ALDH3A2 MYL9 ST7 HAPLN1 ELFN1 LDHA RPS24 COPS5 ATXN2L COL14A1 C6orf163 ACSL3 PLOD2 WDR1 CUL7 AP2A1 EIF2AK2 SHMT2 CHI3L1 RAI14 RBMS3 ALB RPS15A LRRC47 FN1 CREM CD109 FAM120C LARS1 ITGA11 RPS15 VASP VIM ZNHIT3 RANGAP1 PRDX6 CRTAP SEC11A TIMP1 HSPA5 HSPD1 H2BC21 WDR77 RND3 AP3S1 FGF2 RPS25 EIF4G1 AKR1C2 ILF2 PRDX1 HLA-B EIF2S3 STOM TMX3 RPL9 ATP5F1A FLG2 TAGLN2 LRRFIP2 NAA16 MACF1 ARHGEF40 PPME1 C4orf51 THBS2 EFHD1 RTN4 CANX PTX3 RPL31 CGNL1 OSBPL10 NAV1 HSPA8 TLN1 CIRBP SDR9C7 STAU1 FAM120B RPS9 TBK1 PEPD RPLP2 AP2S1 PSMA1 ARPC5L RRAS2 MRC2 PLEC RPL7A TRA2B FMR1 ALPK2 SRSF11 ERLIN1 CAP1 YARS1 TPM1 PRDX5 KIF15 CRYAB FXR1 SLC16A1 DHX15 PFN1 DAPP1 PIP5K1A GATAD2B PIGS RPS10 RAB1A CSRP2 TLN2 SNRPD2 RPS7 STAT3 ALYREF SLU7 ACTR3 OS9 ARRDC4 DLST FARP1 CAND1 ANXA6 NNMT LARP7 RUVBL1 CUL3 CAPN13 ATAD3B CASP14 TUBGCP5 PRKAR2B RPN1 KRTCAP2 DSG1 LASP1 PDCD6IP RHOG EMILIN1 PARP1 GDF15 XYLT1 DSC1 NOMO2 FRY MPRIP HNRNPM RPL17 IMMT THBS3 WDR46 KLC1 KRT1 LARP1 ZC3H15 PSMD6 ANXA7 KALRN TTN VSIG10 MFF PAPSS1 RPL10 PCBP2 ANXA1 EIF3CL SEPTIN6 SEC13 ITIH3 YBX1 LIMCH1 ADD3 KRT16 PSMB5 RPS12 PLCG2 VCL GFPT2 NDRG1 DST MAT2B UPF2 GNE PKHD1L1 NPM1 RALGAPB MSANTD2 RFX7 PLS3 ROCK2 AKAP11 PRPSAP1 SRSF3 ARHGDIA RAB18 TUBGCP2 RPL32 ATP1A2 CHCHD3 EIF3L MYO1B SAFB2 NBPF14 DHX30 TJP2 FBN1 CAPN2 RPL11 CSDE1 SLC25A5 HSPA6 SQSTM1 PHGDH SNRNP70 TUBB2A DHX36 DAB2 ASTE1 MAP2 RBM15 RCN3 RAC1 EHD2 RAP1B NUMB ALDOC UBE2D3 CPNE3 FRMPD4 TUBB6 PRRC2C FAU EEF1B2 SEC24A DSTN CALU EIF4G2 DMXL1 PRRC2A MAN1A2 SNRPB LMNA MOV10 ADAMTSL1 EIF4A1 ECT2 UQCRC2 UACA FHIP2B DDX6 TUBGCP3 STX7 ZNF423 PFKL NSFL1C ASNS NME7 ABCD3 RPL30 PXDN WDR7 DYNLL2 DHX57 TGM2 PKM IGFBP3 PSMD3 SYNPO SNRNP200 RPL23A NACC1 GSR MSN CCN1 COMP DDX3Y PARP4 ACTN4 EIF2S1 COL3A1 CCT7 TSLIG3A LSM14B PSMA4 COPB2 DYNC1LI1 MALL PRSS23 AHNAK STT3B GAA AHNAK2 HSPG2 G3BP1 PSMB1 SRFBP1 AKAP17A YTHDC2 BCLAF1 DDOST DDX5 CCT4 YWHAB TRPC6 F5 CAMSAP2 CAPRIN1 ATL3 S100A10 PSMC1 TMED9 THBS1 HADHB VDAC1 RPL8 FXR2 RPS3A LARP4 PSMB4 CYP1B1 ERP29 HSP90AB1 COL12A1 ZC3HAV1 RAD23B USP22 NYAP1 TMEM69 EIF4A2 VCP GFPT1 WARS1 RPS4X AP3D1 TKT FBXO2 SLC25A11 DACT1 ALDH18A1 TNC HSP90B1 ARHGEF2 SNRPA MTSS1 DCTN1 PAFAH1B1 PLOD1 ALDOA SRSF7 HR UGP2 PRPF31 BAG3 ACTG1 PPP1CA CCT6A FAM117A NUFIP2 TECR LMO7 MYO6 PAPSS2 INF2 PAICS CAPZA1 IFT172 DIMT1 PTGES3 FABP5 CORO1C PALLD LSM14A NEXN CALML5 RPL36AL REXO1 FAM20B RAN SPATA7 VPS35 ARL8A ROBO2 RNMT IDH2 SLC25A6 MTMR7 EXOC4 KHNYN KPNA1 P4HB MYO1E MARCO ARPC1A HNRNPH3 RPLP0 MAN2B2 COL8A1 COL6A3 NIT2 RPL27A HELZ SND1 PAFAH1B2 IGLL5 TXNDC5 HNRNPR KRT5 ARL6IP5 STAT1 KRT9 ATP6V1B2 PSME1 FKBP10 SPATS2 USP10 LUZP2 MRPL37 MYL6 GTF3C1 TRIM25 GLS ANXA5 PCBP1 HEXB KRT14 EPHX1 MYO1C GNAI2 SLC39A14 CTNNA1 HIPK4 NUCLEOLIN CAV1 DDB1 GAB4 RPL15 COL1A2 ATP6V1A EIF3A NDC80 FAF2 EMD MOGS COL6A1 ARF4 FBLN1 TRIO UNC13B FBXW11 EIF5B VPS11 PGAM5 KIF5B CDAN1 PRPF19 SNX31 MATR3 CLIC1 PDX1 CORO2B FUBP3 UGGT1 FUS NEBL TSG101 NFRKB NEB ESD MAP4 SRRT KRT84 EIF2A C3 OPHN1 RAB7A FLNC PDIA4 RPL29 SNTB2 CTSB HNRNPD CS ELAVL1 UGDH RUVBL2 RBMS2 ADARB1 CDC37 TRPM7 EMC3 SEC23A ERC1 CSTB MYO5B PURA HP1BP3 DENND5B SSB ZNF491 CDC27 ATP5F1B ASPH DYNC1H1 NEMF NAPB COL1A1 LIMA1 TPM4 FAM120A GPR179 VKORC1 TAF15 ATP5F1C GTF2I PDIA6 MYBPC3 EFEMP2 PSMD4 FGL2 DDR2 COL5A1 HNRNPH1 LGALS9C USP5 GGT5 CKAP4 KCNH8 ACAA2 CP PPP1R13L PSMD7 WASF2 RPL28 LAMB2 ERGIC1 AP2B1 TMED10 STRAP ADPGK TGFB1I1 FGB NECAP1 PTPRM FLOT1 GOLGA4 SNX9 CCDC124 CSPG4 CAD TMOD3 DDX1 DCN RPS18 MGST2 HNRNPCL1 COL5A2 NCAPH KRT74 CDC42 OR8H2 PYGL RECQL GSTM3 HEY2 VPS26A FNDC3B GSTP1 HNRNPU HSP90AA1 CTSD NMNAT1 AMPD2 DENND2B VAPB MUC16 SEPTIN7 DNAJA1 HNRNPA3 POLR1G LRCH3 DHCR24 EIF3B RPL35 SGCB MYOF WDR26 FKBP11 DDX24 KDM3B NARS1 BLVRA SCGB1D2 APPL2 ASAH1 DOCK7 ENGASE SYT6 BAG6 RPL23 MYH9 SFPQ KCTD3 HMOX1 HNRNPK CAT MSI2 UPF1 EIF2S2 RPL26L1 EZR G6PD ARCN1 RPS27A RPS13 USP9Y RPL14 SRSF9 CAPZB RBM46 TUBA4A SLC3A2 EIF5 RPS20 KRT6A HUWE1 MYH14 SRP68 ACTR2 ATXN7 RPL22 PTDSS1 KTN1 ARF6 GDI2 HNRNPA0 ACADVL MBOAT7 GANAB AHCY COL11A1 DUSP14 NDUFB5 MAP2K2 BICC1 PRRC2B PSMD2 AKR1B1 PUF60 KLF4 RBM20 DHX29 ZYX RBMS1 RPS19 TXNRD1 PSMD8 ERP44 TCP1 TGFBI USO1 TBL2 RPL38 IKBKE IGFBP7 ADH5 FHL1 AIMP1 PDIA5 FLNB CDC23 SRSF2 ILK PIP5K1B EIF6 RAB2A ACTN1 ZCCHC17 PSMD1 ZFR EPRS1 TSTD2 EPS8L2 PTBP1 UBAP2L LRBA CDH13 EIF4B IPO13 FKBP4 FLII UTRN NHS MYO5A XRN2 PDCD6 FH RBM39 CDKN1A SCARB2 CCT2 CSNK1A1 GPI RAB11FIP5 PSMA5 RSU1 CLTA GSDMD HNRNPH2 ZNF846 SVIL YWHAQ PRDX4 EIF3E RNH1 UBE2N THY1 XRCC6 ARPC1B AAK1 SBDS ATP5PO FZD7 TNS3 TCIRG1 KPRP FCGBP SORBS2 SGSM2 AP2A2 DNAAF3 IL34 DDX41 PTPRG LDHB PRPF6 TOP1 ARHGEF26 CAPZA2 NQO1 HNRNPA1 ZNF688 TALDO1 CORO1B ATP6V0D1 EFHD2 FARSA COPA CD63 RPL21 CD59 TRIP6 MARK2 NF2 SPRYD3 LAMC1 SNRPD1 IKBIP PSMA8 HSPA9 PDLIM5 SPTAN1 DTX4 EIF3J TUBA1A SLC25A1 GSK3B PJA2 OTUD4 CHID1 CRIP2 UPF3B TANK HSPH1 CCDC88C CCT3 CIRSR VAT1 RPS16 KDM5B AP2M1 COPG1 GBE1 CROCC TUBG1 HRNR CLDN20 CEP128 TDRD3 PGK1 HSPA4 COPB1 ARPC3 GIGYF2 CILP PIP TMBIM6 KHDRBS1 EEF1A1 PCDH11X OVGP1 FLNA FZD1 POLR2B NUDT21 SRPK1 YWHAH MAGED1 TWF2 ARPC5 TRIM56 P4HA2 MTDH VPS4A SPAG9 LACTB ATXN2 KHDRBS3 RPS29 KRT10 SOS1 CCN2 LCT BGN LOX CCDC80 STEAP3 ACTB SHKBP1 RPL4 PSMB7 ABCE1 NEDD1 PLEKHH2 GAPDH GJA1 RIPK1 HYOU1 ATP1B1 VDAC2 PPIC SDK1 ATR CKAP5 RAB11FIP2 ARPC4 TOM1L2 IARS1 EHD3 PPIA RBM7 RDX LRP1 ZNFX1 LRP5 CALR DDX20 ROCK1 S100A8 GDF6 FRYL MAP9 RPL5 MAP1A FHL2 CTSZ NME1 CAMK2D DHX9 SERPINB6 DNM1L CKM CPEB4 ADAM23 AMPD3 NBEAL2 ENO1 LGALS3 BAG2 TPM2 RPL27 PDIA3 DNAJB1 MYO1D HSPA2 ATP2B4 PRPF8 RAB34 SERPINE2 KANSL1L GC KRT2 UGT3A1 NIBAN1 PSMB2 RHOC ETFA LARP4B DNAJB4 RPS27L PLBD2 AKAP12 NCKAP1 MIB2 LPIN3 PLCD3 TNFAIP3 EHD1 CSRP1 PFKFB3 PRKDC PGD PPIB GSN PLOD3 SCCPDH DNAJC13 PABPC4 YWHAZ TJP1 ITPR1 AKR7A2 YWHAG NT5E FLOT2 ITIH1 HNRNPUL2 PPP6C H2AC20 PLAA RPL7 VTN IGF2BP2 CLU EEF1D ARID1A SERPINH1 ATP2A3 ATXN1 ATIC C10orf67 SCIN CDKL5 ILF3 PURB SPATS2L SRP72 TRANK1 SERPINC1 PSMC3 TNRC6B PABPC1 FTH1 DSP MEX3B H1-5 NCBP2 TMED1 DDAH2 APOBEC3C RPL3 COL6A2 MKRN2 MYL6B CPNE1 JUNB AP3B1 PSMC4 CENPI PSMA6 MYO18A TOLLIP ANXA2 ERH MORF4L2 EPS8 TSLIG3B HSPB1 KLHDC8A CALD1 PLEK TARDBP MON2 ALDH9A1 TNRC6A ARSA TPI1 NONO ABI3BP LPP EEF2 NIBAN2 DBI PFKP LAIR1 TRAPPC6A RAE1 DDX17 NAGK RPS23 MBNL2 RCAN1 SPAG17 SMU1 SLC25A3 LMAN1 PICALM RABL6 RPL26 SYNCRIP CD9 CPZ SLC4A5 FTL RPL24 CHPF2 EDIL3 MDH2 RPL19 GEMIN5 TUBB ITPR3 ARPC2 GNAS NPEPPS RTN3 HBD SPATA31G1 PAN3 KRT6B POTEJ SEC61B F2 FASN PCK1 SS18 CFL1 PSMB3 PSMC2 RBM4 SORCS2 SEC24C DCD EFTUD2 G3BP2 TARS1 APC PYGB EPB41L2 KPNB1 PSMB6 APOBEC3F PGM1 UGGT2 IFI16 LEMD3 CYB5R3 FLG MAP1B RPL13 PRKCSH COL15A1 HNRNPA2B1 TUBGCP6 MGP SEC31A CFL2 IDH1 RPL12 CD44 SAR1A CTTN EWSR1 ESYT2 RPS11 DUSP1 PPP1R12A MAT2A ZFP36L1 ACO1 CCT5 DCTN2 SNRPD3 ABI1 FAM181B RPS8 HDLBP OTUD7A UBA1 RPL36 TRA2A TMEM43 A2M ARF3 AVIL GTPBP1 IMPDH2 EIF4A3 AMN PPP1CB ECHS1 ZC3H7A ACTA1 RCN1 AZI2 NCBP1 NAGLU SPECC1L FGD4 TUBGCP4 MAGED2 TOM1 ASCC3 DPYSL2 BCR FAM162A PCYT1A EDC4 TRHDE TPP1 SLC39A7 MYLK CYFIP1 CNN3 TOE1 DMWD DARS1 RGS9 CLIC4 PSAP RPL6 PSMD5 TRIM21 MAP4K4 CCT8 RBMX ZNF25 DBF4 NHERF2 HMGB1 CHD7 DEK CPLX4 SRRM1 AGGF1 PSMD11 SAMM50 MVP SRP14 PLCH1 SYNM SRSF1 COL16A1 DNAJB11 RO60 CARNS1 CLTC HNRNPL MKRN1 HNRNPF AEBP1 ADAR KNG1 RRAS CTNNB1 GOLGA2 POLR2A TRMT112 SYNJ1 TPM3 SEC24D EMP3 MAPK1 TUBB4B AZGP1 RPS5 PHIP EIF4G3 SUSD2 MACROD2 NAP1L1 AHSG EIF4E TOP3B GNB1 TIMP3 THRAP3 PRKACA PHB2 GNB2 COL2A1 CRABP1 SERPINB2 RPSA CRLF1 NEDD4L SRSF6 SEC16A TFG KCTD20 LGALS1 HNRNPUL1 ZNF665 RPL34 PPFIBP1 DNM2 CDK5RAP2 PLIN3 PDLIM7 PRDX2 TRIP4 RPN2 PHF10 LUZP1 RPL13A NPTN PUM2 MSC XPOT MIF SLC49A3 RANBP2 XRCC5 COPE PRPS1 ADAMTS3 PEBP1 RPL18 SETDB1 HLA-A AARS1 PRKAR1A SERBP1 BSG ATG2B FMNL2 KLHL21 MYCBP2 MTMR10 RPL18A SHFL NHSL3 HTRA1 TMOD2 TWF1 BTBD10 DBN1 ARL1 MYADM VCAN RPS3 PBX2 PPP4C GLRX3 DDX3X LRRC59 PSAT1 SNX18 PPP2R1A EEF1G ITIH2 MAN2B1 HADHA MFGE8 PUM1 COL11A2 RPL35A INSR PSMD12 SEPTIN9 ANXA11 SYPL1 RPS2 RPL37A SPTBN1 CD81 YWHAE DDX23 RPL10A CNOT12 MYH10
Column: jci-134-165140-s272.xlsx-Fig_7A-P2-antiATR-IP2-Gene_Symbol

Genes (1317): DSG1 PLOD2 DNAJC13 EIF2AK2 CTNNB1 ITIH3 ZNF813 RPL36AL ELP3 CSTA GANAB NARS1 MAT2A HLA-C PPP6C ROCK2 CCT3 TUBB3 KPNA4 RPS5 XRCC6 DHX30 GTPBP1 GNAS FKBP10 ZNF516 ELOVL3 CCT2 PPP1CC F5 SRRT ANGPTL2 PRDX5 CRYAB GBE1 RAP1B GOLGA3 TRIM25 TSEN34 PRRC2B THBS1 MYO5C UGP2 ARHGEF26 BCL11A NQO1 EWSR1 YWHAQ SERBP1 MSI2 ARPC1A ATXN2L EIF4A3 ATP1A2 ALPL AIMP1 PSMA5 SMAD2 GCSH PDIA4 BCL2L11 GDF15 SYPL1 PDLIM4 UQCRC1 MLH1 RTN4 LPP NHLRC2 DCN RNASE12 ABHD14B HSPA8 XPOT ATP5MK F12 NCKAP1 PPP1R12A KIF1C MSC MARK1 KRT2 DLG1 PLCG2 FMN1 LMO7 ENPP1 ATIC CSRP2 TTC39A MUC12 GATA6 RPL29 AKR1B1 CAPZB CFL2 TUBGCP5 EHD3 HMOX1 ILK FAM186A TGM3 S100A10 UBR4 MAP4 BUD31 FUS TUBGCP2 TBL2 TUBGCP3 LARP4B MBOAT7 RBMS1 KIF15 PGK1 ABI3BP BORA MYO1B TAGLN2 ACTA1 LARP7 ALOXE3 SRSF7 BTBD10 TUBB COPB1 CCT7 ITCH LRRC47 PGRMC1 SNRPA RPLP2 PYGB STOM PSMC6 PTPRG TPI1 PTGES3 TMED2 PEBP1 UPF1 S100A6 CLU COL1A1 GLS NDUFA7 ACTL6A PPIA ZC3HAV1 VSIG10 ARHGEF40 HELZ ATP2A3 RPL12 NAGK SCYL2 SERPINH1 CYFIP1 USP5 EXTL3 SELENBP1 SEC24D PPP1CB PFN1 CNOT12 PSMD6 PARP1 ARL2BP SIDT2 GOT2 KHDRBS3 BLVRA C3 ARF4 POTEJ SYNM CPZ LGALS1 MUC16 CAT FBXO2 FAM81B FN1 ESYT2 RALA RPL4 STT3A DLST VPS26A FRY PLEKHO2 SDF2 RPN2 CTNNA1 CDC37 SNRPB SLC25A11 PLBD2 TNRC18 RPS15A NOP56 DDOST CAPG RPL17 TMOD2 LMAN1 NUFIP2 SLC25A5 DSP NNMT PSMD11 RPS8 BAG3 EIF3B FKBP4 APC HNRNPH3 COL5A2 GSPT1 DOCK7 ACTG1 ADD1 DEK DAB2 RECQL RPL27A CCT4 SUCLG2 DDR2 PDIA6 SRI TRA2B TMED10 RNF169 PIP5K1A NHSL3 CKB HSPH1 CALR USH2A RPS24 CMAS KIF27 PPFIA1 RAB7A IKBKE ZNF844 SPTAN1 UACA G3BP1 PRR14L RPS20 P4HB RPS23 ARCN1 STEAP3 L1CAM CHPF2 TMED9 TSLIG3A SCAPER ABCF1 RPL35 RPS9 TRIM56 MYH9 MVP RPS4X CYB5R3 SRSF2 DCTN2 P4HA1 ARG1 ANXA2 TDRD3 KRT1 CD44 HSPA6 PLEKHG2 MAT2B RPL31 HRNR SPRYD3 SEPTIN7 PUF60 ZNF784 FAF2 RUVBL1 DBNL WAC PIP DNAJB6 MAP4K4 PPP1CA CAV1 MAPK1 TUBB2A RAB5C RRAS FAM168A CAND1 TUBA1A ACTR3 DDX23 CPNE1 TWF2 COL12A1 LRRFIP2 ATXN2 ABI1 VAV2 HDLBP GTF3C1 ANO7 DSC1 RALGAPB SYNPO TRAK1 SPTBN1 CDK2 RPS18 EIF4A2 HSPG2 STRAP RPL10 CCT6A MKRN2 BTG3 DUSP14 TLN2 ALYREF TAF15 FNDC3B DBN1 PCYT1A AKAP1 FASN SLC9A1 DACT1 LARP4 MRC2 KLHL21 DHX38 NEDD4L GC WARS1 FBXL4 PAPSS1 PAPSS2 WDR1 PPIE RPL22 MYO5B CAPZA2 PRKAR1A ASH1L AKR1C2 SPATS2L KCTD3 XIRP1 HSF5 GNB1 AKR7A2 RBMS2 RPL35A RPL30 LIMS1 TNC MFF YBX1 RPL21 HNRNPM GLUL PURA SVIL PCDHB14 ARPC5 GSTM2 PGD ZNF618 ZCCHC17 EIF4A1 DHX9 RPL5 RPL34 S100A8 LCT RPS29 SETD7 IPO5 PSMB6 MAP7D1 PRRC2C GALNT2 MYO1C SQSTM1 KDM3B EIF2S1 PRF1 CYBRD1 RARS1 CYP20A1 PRPF19 RPL18A MYOF MOGS FXR2 TANK VDAC2 RPL13A ITIH2 GSTM3 TGM1 EDIL3 USP10 ROCK1 KTN1 TPM1 ABCD3 LDHA LGALS9C PREX2 RPS7 NEB VIM RPS12 PPME1 FSCN1 USP37 VTN ACTB HNRNPA1 HNRNPUL1 MYO18A TPM4 SRRM2 GDI2 PDLIM5 PSMB2 TASOR DDX1 KPNA1 IQGAP1 ATP6V1B2 PPFIBP1 TOPBP1 ARPC5L HSPA9 RPS14 PTER CD109 FMR1 SNX1 APOA1 XRN1 LEMD3 EML2 TRANK1 GNAI2 CARM1 HTRA1 TBL1X TRIM7 CAP1 SEPTIN9 CENPI FHL1 THRAP3 ADAMTSL1 RPS27 CNN3 DUSP1 PRPF6 NAGLU CAPN2 EIF6 RAB11FIP2 VCP ACTR1A SHMT2 SBDS TECR AP2B1 LOX TXN TUBGCP6 FLNA RASGEF1A TMCO1 CCN2 SBNO2 CSPG4 NDUFA13 RAB18 CROCC HSP90AA1 PRKRA SNX18 FKBP9 RPS10 AZI2 SPECC1L RPS15 GPI PSMB5 RAB34 AP3M2 SERPINE2 PCED1A HSD17B4 TARDBP SMAD1 FBN1 SRSF3 MYL9 DHX57 TGM2 CANX NONO INPP5K RBMS3 RAMAC NDUFB5 RAB1A CALU YKT6 USO1 SRRM1 EIF2A CTSD YWHAB FLOT2 CTTN EFTUD2 DCTN4 SF1 UBAP2L NEDD1 PRRC2A SOCS1 ELF1 CACNA1S CAMSAP2 TSLIG3B ERP29 ACTN1 RAN HNRNPA0 SPATS2 FBXW11 CDSN RBM3 PDLIM2 EPB41L2 PKM SRP68 NCBP1 LIMCH1 MYO1D GULP1 IGFBP7 FGD4 PHB2 RHOC SFPQ CSRP1 PFKP HBD RPS3A PDLIM7 DDX5 COPG1 UGDH EMD HSPB1 ARPC1B RTN3 ANXA11 SLC25A1 TRA2A SNRPD1 GDF6 TMPO YWHAG PLEC PHF10 TMC8 ARF6 KIAA1755 DISC1 ARL1 H1-3 EPRS1 GGT5 NBPF14 MACROH2A1 DHX29 TFG DDX17 MYH14 ADH5 UQCRC2 TMEM33 AP3S1 RAE1 RPL7 EIF3A RPL28 RPL15 SEC24A ATXN1 ETF1 KPNB1 CLTC TXNDC17 CORO1C HNRNPA3 PTPN12 C18orf63 CHTF8 FLG2 NPM1 CIRBP IL36B KRT5 PURB PARP4 KPRP EBF1 NUCLEOLIN PRDX4 GGCT RPL23 TNRC6A IGLL5 CADM4 RAPH1 PRMT5 CNBP RPL37A GALK1 TIMP1 IFT172 CAPZA1 LIMA1 HOOK2 TOLLIP PLEKHH2 GJA1 ALPP WDR26 XRCC5 RABL6 ARSA NAPA UBE2D3 KRT9 AP2M1 TUBG1 ARPC3 TES IMMT CASP14 BCLAF1 PEPD SLC25A6 AHCY COL8A1 RPL14 DYNC1H1 RPS25 SAFB MYADM SND1 GAA RPL9 ENGASE FLOT1 FGA TRIM21 SEC61B ARL8A LRP1 SERPINC1 RHOG PRDX2 PSAT1 DNM2 CAD PCBP1 GPR179 EIF4B FLNC APOH TRIO GSK3B PFN2 PTBP1 DHX15 TJP2 MYO5A TMEM43 HNRNPA2B1 COL6A2 PSMA4 HNRNPH1 AP2A1 PIP5K1B LMNA ERP44 VAMP3 PAFAH1B1 LRCH3 GOLGA4 THBS4 ALDH9A1 TPM2 LSM14A CLVS2 DBI EIF5B FAM120C EIF4G3 VCL NME7 THBS2 LPIN3 CXXC5 SSB DCTN1 RAB2A APOC3 TUFM TUBA4A RPS6 SLC25A3 ODAD4 MFGE8 PSMD2 CMKLR1 MUC5B HSP90B1 RAD23B CRIP2 ERLIN2 UTRN HSPA4L RPL18 SCGB1D2 G3BP2 DARS1 COL3A1 GPX1 ANXA7 ZC3H7A TPM3 TRIP4 COL9A1 H2BC21 UBA1 RBFOX3 MON2 ALDOC SPTBN4 COMP NXF1 CUL1 WASF2 COL7A1 GPX4 PRDX1 KCTD20 MAGED2 DROSHA RCN1 ZBTB22 SPEF2 FLG FAM120A HADHA SEPTIN11 VASP MAP1A HRH3 LARS1 NAV1 RBMX CDKL5 RBM39 IDH1 AHSG ATP6V1A TRIM47 ILF3 MORF4L2 RDX ERC1 ME2 OS9 PIK3C2A COPA ARPC4 CAMK2D CLIP4 NPEPPS CCDC124 DNAJB4 PRNP EFHD2 BRCA2 NEMF RPL11 ATR KIAA1614 PRPF8 TNFSF15 COPE CSNK1A1 HLA-A FRYL IDH2 HAPLN1 CTSB PRPS1 PFKL CTSZ TPP1 PRSS23 PCBP2 ZFP36L1 MYL6 PYHIN1 ACLY KANSL1L GALR3 NHS ASB4 GPC6 PRKAR2B CP COL14A1 IGF2BP2 ADD3 PABPC4 PPP2R1A DCD MKRN1 SNX9 MSN MYO3B CTNND1 ACSL3 CCT8 KRT6A VKORC1 SRSF9 CHI3L1 CACNA1H AP3B1 THY1 PSMD3 NCAPH SLC3A2 MT-ATP6 G6PD AMPD3 LDHB BFSP1 C10orf67 PTX3 MTDH PIP4K2A FUBP3 LUZP1 CAPRIN1 HSPA2 ANK3 ACTN4 SH3GLB1 IPO4 ENO1 IARS1 BAG2 GPR37 RPS16 DSG2 HIPK4 SEC11A DLGAP3 TMX3 PSMC2 EHD1 ATP6V0D1 RANBP2 TOP1 HNRNPL SORBS2 GNB2 ERH VAT1 HNRNPK SEC16A AHNAK HNRNPU SEC24C HACL2 RPL8 CD59 LRP5 NIBAN1 FARSA PARVB ASPH LARP1 DNAJB1 FLNB NPLOC4 PDIA5 H1-5 LHX2 HEXB MAML3 HNRNPR PUM2 GPX8 ALDH3A2 CREM CHID1 TXNDC5 TAF8 CKAP4 TTN EIF4G1 CALD1 IMPDH2 APOBEC3C RPL23A NUDT21 ICAM2 ACACB RPL26L1 PPP2R2A FBL PSMA6 RBM15 VPS35 RPS3 PGAM5 PSMA8 ATP5PO DDB1 LRRC59 IQSEC1 POLR2B PSME4 DHX36 CDC42 ALB TGFBI PPA1 KRT78 KRT6B OTUD4 DYNLL2 MAP1B F2 TJP1 FTH1 TOM1 PLCH1 EEF1A1 DCP1B SEC23A TMOD3 FAM120B ATP5F1A PRKDC GK5 TOP3B CLIC1 SEC24B RPL19 INTS4 SUCLG1 INF2 KRT74 PSMC5 CS A2M ARHGDIA AP2S1 DZIP3 SRSF6 NAP1L1 ARHGEF2 PSMB1 FZD1 CGNL1 ADAR NDRG1 CIRSR IL34 EDC4 YWHAH PRKCSH EEF1G USP47 ASTE1 CSDE1 MALL SLC16A1 MATR3 ATAD3B SNTB2 HGS PSMA2 OSBPL10 PSMD12 COPB2 POLR1G PSMD8 HNRNPD GSR RBM46 SERPINB12 STT3B COL5A1 RPS19 SNRNP200 PPP3CB RBM20 MIF MACF1 COL6A1 EIF4E ANXA6 PLAA RPS11 PRDM6 CCN1 COL11A2 AZGP1 ACADVL PDCD6IP SNRNP40 AKAP6 EMP3 RPSA PDIA3 EXOC4 CUL7 ANXA5 PABPC1 RCN3 SMTN R3HDM2 TUBGCP4 AKAP11 CORO2B DRD1 RPL10A YARS1 NEXN SMU1 CALML5 VCAN PRKAR2A MYH10 NME1 BAX AP3D1 ATP5F1B DDX6 PPIC NUMBL PSMD1 RAI14 BRAT1 ATP5PB ALDH16A1 EIF3I ZHX1 LUC7L2 APOBEC3F CNDP2 PSMC3 TMEM132D AP2A2 H2AC20 RPS13 NRG3 PPIB RPL36 PRDX6 COL2A1 PSAP FGL2 DNAJC11 SCIN PLS3 UPF2 TARS1 PLOD1 UGGT2 ANXA1 PPP1R18 YTHDC2 PHGDH GSTP1 VDAC3 AMOTL2 IKBIP ZNF155 SACK1D PSMC4 HNRNPC TLN1 RCAN1 PSMB3 HSPD1 DSTN CDK5RAP2 MYLK LAMA3 SEL1L SECISBP2 HSPB8 XIAP RPL27 CLIC4 JUP GJC1 KLF4 KHDRBS1 LASP1 DNAJB11 MYO1E MPRIP RRP12 PSMA1 RPL24 MAP2K1 SLC39A7 KRT10 SYNCRIP TSR1 GPBP1L1 SMARCD2 YWHAE PSMD13 TNRC6B TCP1 NT5E RAC1 STAT1 RPN1 SHFL SRSF1 TMC5 MBNL2 EIF3E HNRNPH2 RPGRIP1L RPL6 DIRAS2 PRKACA LACTB ATL3 KRT14 BCR UNC13D PRRX1 PTPN13 RNMT SYNJ1 TUBB4A ARF3 TIMP3 HSPA4 RBM4 RPS2 EEF2 GSN NMNAT1 SEC13 RPS27A PGM1 GADD45A GLI3 PARN MYCBP2 TRAM1 U2AF2 SFXN2 RIPK1 NOMO2 WRNIP1 RHOT1 FHL2 APPL2 PADI1 VAPB EFHD1 ADCY10 BGN CD9 MAGED1 GAGE6 HSPA13 HDGF FXR1 TCIRG1 LGALS3 EIF3L PSMB4 GEMIN5 COL1A2 EIF2S2 HSP90AB1 DST NSFL1C AARS1 GAPDH CYP1B1 EIF2S3 AHNAK2 DHCR24 ABCE1 PKHD1L1 NRCAM DDX3X PP2D1 RNH1 FLII VDAC1 COPS5 PDCD6 HSPA5 RPL3 RPL32 ACSM2A PLCD3 EHD2 SERPINB6 RPL7A CUL3 CFL1 ABCA8 ARPC2 HSD17B12 RPL13 TKT DNAJA1 ATP6V0A1 P4HA2 ITPR3 LSM14B MYO6 RALGPS2 ESD PCDHA13 DOK1 MOV10 TXNRD1 FTL PHB1 DNAI1 CDH13 STAU1 CDC42BPB EMILIN1 KRT16 CLINT1 LAMB2 HNRNPF TUBB1 FEM1C DDX3Y CRTAP PGBD4 ATP5F1C DPYSL2 ELAVL1 ILF2 NEBL PLLP RPLP0 FARP1 UGGT1 COL6A3 COL11A1 ZNFX1 YWHAZ SEC61A1 PYGL ALDOA CNOT3 PCDH11X NUMB TWF1 ACTR2 ITGA11 SRP14 MDH1 CARS1 NPC2 PRKCQ TBK1 CRYZ GFPT1 TNS1 HADHB CKAP5 CCDC80 SAPCD2 AKNA TCHHL1
Column: jci-134-165140-s272.xlsx-Fig_7A-P2-antiATR-IP3-Gene_Symbol

Paper: PMC10940101 (part 1 of 3)
